Source: Rummagene, which extracts columns of genes from supplementary tables. Genes are given as human symbols even where the study used another organism, and not in the table's order.

Genes (1683): SMR3B NGF SHBG C1RL ASTL CLEC18B PATE3 ADGRG1 RNASE8 QRFP OLFML2B BMP8B NOTUM NPB INHBE DPT C1orf54 NRG3 BMP1 ERAP1 TGFA SORL1 WFDC5 IGFBP5 GDF1 ATRN TSHB LRP8 AMY2A PRSS8 PLG IL1RAP PON3 CTSB IGFL4 ANGPTL3 ENDOD1 UCMA CXCL8 CRIPTO F7 RNASE6 GCG SPACA7 PRSS27 PTN SPMIP8 LYZL6 EFNA4 PAEP CBLIF PTHLH HAPLN4 C4A PAPPA2 EDN2 C1QTNF8 CSTL1 LIPM LTF IL22RA2 CFHR5 COL9A2 TIMP3 C2orf69 THBS3 CGB5 JAM3 PNLIP APOF APOA1 MUC16 GAS6 OAF R3HDML APOB SCGB1C2 WIF1 F3 COL27A1 PNOC FGF2 GDNF SFTPA1 FGG CHIT1 SPINK8 MFGE8 SCGB1D2 ITIH5 MGAT4A CBLN1 COL28A1 EDDM3B COL18A1 TEK LALBA NXPH1 PIBF1 F9 FGA SPINK6 DEFB128 NOG TIMP2 NTS KAZALD1 SBSN GH1 HAPLN1 GATD1 HTN1 AGT HP TULP2 HRG GPX5 EFNA1 PCSK2 TREML4 CSHL1 EGFR LTBP3 FREM3 ADAMTSL3 GNRH2 SRPX2 TGFBI COL2A1 PZP CTSD OOSP3 GKN1 DEFB121 ASIP LAMC1 FGFBP1 SECTM1 FGF10 PCSK1 COL5A3 AOC1 LOXL4 MLN ZP2 RNASE3 MASP1 SLIT1 GDF10 SLIT2 F13A1 CBLN3 CST4 SFRP5 EPCIP PROS1 F5 ACE2 WNT3 FUCA2 WDR25 LEPR A1BG APOA2 MZB1 PSG7 IL12A CES5A GAL NRN1L CCL15 WNT7A KNG1 C5orf46 BPIFB4 FDCSP IL5 DEFB132 SSC5D TAC3 FNDC1 COL24A1 SMIM43 AVP CHSY1 GHRL HAMP NPNT MMP28 WFDC10A IGF2 BSPH1 TPSB2 PRSS38 LGI2 S100A12 F8 ITIH4 BPIFA3 TTC9B SFN COL4A1 BCHE WFIKKN2 IGFBP6 PTX4 CCN2 C8A KLK6 CCL21 EFEMP1 CTRL PSAPL1 SCRG1 ADAMTS8 ARTN OOSP4A DEFB118 NMU AFM SERPIND1 IL1B KLKB1 PNLIPRP3 IFNA6 LIPC SERPINA12 UMOD LCN9 LIPF INSL5 ADAM28 PRADC1 GLT1D1 CBLN4 TNFSF14 DMP1 F13B DEFB1 SRPX MEGF6 SPOCK1 SPON1 CPA2 CORT IL36A AGRP CCL24 LOXL3 MMP25 CX3CL1 FGF4 WNT9B DEFB103A RARRES2 LIF PCSK5 LAMB2 OLFM4 IL20 MTCL2 C1QTNF9 DEFB116 RAET1G TG COMP BMP2 SCT FGF7 GNLY IL22 LRRC17 CRH IFNL3 SERPINA7 SCGB1C1 CFH CST2 PLGLB2 CRISPLD1 FGF18 PGLYRP4 REG1B FAM180A CCER2 POSTN MFAP4 KLK4 CD5L INHA RNASET2 OGN EGFL6 CLCA1 MFAP5 PLA1A SERPINF2 CFB DEFB134 LILRA2 SCGB2A2 RSPO4 HHLA1 IGFBP1 IFNW1 MUC7 GFOD1 GPHB5 CCL25 SERPINA11 ANXA1 SCGB1D4 GZMM WFDC8 METRN S100A13 SCPEP1 IL16 GDF11 ZP1 FCN2 SPAG11A IL1R1 COL4A4 CTF1 IL13 ANXA2 ADAMTS14 ADAMTS3 WFDC2 DHRS7C COL4A6 CYTL1 GAST OLFML2A PRG4 F11 MISO1 UCN NXPH4 SMR3A C1QL4 CCL7 DEFB112 DHRSX COL6A3 CPA5 IL17B MXRA5 PLA2G5 FBN3 CILP PGA3 ANGPTL7 PKDCC SPINK14 ITIH3 ANGPTL5 SAA2 DPP4 CHRD AMY1C APOA4 CLPSL2 EMILIN2 PLGLB1 PLA2G2C PRSS53 ABHD15 PSG1 RGMA HAPLN3 GUCA2B CD14 CCN4 CD44 CA6 SAA1 LYZL4 CCL18 TNFSF11 APOD CELA2A FCN1 FGFBP2 TNN IL27 STC2 PRSS2 SMOC1 VEGFA VIT SEMA3B FGFR2 SPINK5 KLK2 METRNL ADAMTS20 COL9A1 PROZ COL14A1 RNASE9 PVR CHRDL1 PDGFRL NENF PLAC9 C1orf56 DAND5 RLN1 RETNLB COLEC10 LAMA2 LCN2 CPAMD8 ADGRB1 LYPD8 THBS1 SDC4 PRH2 LHB RNASE2 COL7A1 RSPO2 FSTL4 WFIKKN1 PRSS23 NPC2 NTF4 AGRN COL3A1 CXCL2 SPINT1 ZP3 CPXM1 TF NPTX1 CRP LRCH3 CPB1 C1QTNF12 HGFAC CCL19 FGF21 PRSS1 CPN2 SPACA3 VWC2 CHRDL2 CALCB CSN1S1 APOM SLITRK1 LAD1 GIP FAM3B HPR CXCL3 NRG4 EFEMP2 EBI3 ADAMTS19 LGALS9 VSTM2A CCN6 CNBD1 CXCL13 DEFB108B DNASE1 C9orf72 METTL24 LTBP2 ALKAL2 LYZ COL1A2 OTOR BGN PLA2G1B DEFB103B FNDC7 MDK PF4 ITIH2 LCAT WFDC12 COPA IFNA16 DEFB114 ANGPT2 TEX264 TSLP IFNK PI3 TXNDC16 SPINT4 C1QB PRELP GZMB BMP5 NPTX2 GPR15LG MIA PRR4 IL25 BPIFC OTOG SERPINA10 CCL4 PILRA CGB2 SPINK1 FBLN2 CCL14 APCS LECT2 CCL3 PSG5 TRH PRL TECTB C1R AZU1 NXPE3 RNASE4 ANOS1 DKK3 CRISP2 SEMG1 STATH WFDC3 PRSS58 LIPK DEFB125 ECM1 VMO1 DEFA4 WNT4 NRP2 IL34 LCN8 IL18BP WNT2 FAM131A IGFBP7 SEMA3F FGL1 OOSP2 DEFB115 AKR1B10 SLIT3 DKK1 ENAM DEFB4A MMP11 ORM2 PLAC1 TNFSF10 NDNF NUCB2 ARSK PCSK1N COL6A1 SPINK13 HHIP SPX SERPINF1 LCN1 CCL5 ENTPD5 GREM2 NRTN CDNF MMP3 CCN5 ACR CAMP MUC4 ANG LCN15 NPPC P4HB VSTM4 FOLR3 SCG3 IGFBP3 EPO EYS SCGB3A2 VWDE FSTL3 C1QL1 ANGPTL6 FRZB MUCL1 AEBP1 LPO GPHA2 CMA1 FAP PCOLCE2 DEFB105A PLA2R1 RPTN C1QTNF7 MUC5B NTN1 LIPN LY86 COL6A5 ITIH6 CST1 TENT5B DNASE1L2 IL6 HYAL3 IL1RN ERFE TNR DEFB127 DMKN IGFBP4 WNT16 KLK10 PROK1 CCL3L3 LTBP4 CLPS C1S BPIFA2 CSF2RA CNDP1 C8G C4BPB FBLN5 BDNF C7 IL33 KLK9 SEMA3G HPSE2 FAM20C LBP CPN1 NT5DC3 ECRG4 IL17C IGFL2 WNT7B PENK PODN ADA2 CUTA LRCOL1 PSG3 ULBP2 RSPO3 COCH RNLS RTBDN REG1A CCL11 KLK8 C1QTNF5 SCUBE1 SEMA3C IL36B IFNA14 FAM3A PPBP CRLF1 DEFB131A AIMP1 ENDOU NODAL INHBA LCN12 LGALS3 CRISPLD2 ADM MMP17 ABO TSKU WFDC1 GDF3 AGGF1 PTGDS TCN2 CFD PGLYRP1 PLA2G2E C3 PRAP1 VWF DRAXIN C1QTNF1 NAPSA CGB8 RSPO1 EPYC MMP10 CGA IL36RN ISM2 NID2 DHRS4L2 SOSTDC1 LEP LOX CCL28 NECTIN1 CCL22 COL20A1 PRSS35 COL15A1 SPP2 SFTPD SCUBE3 RS1 LAMC3 CST9 NRG1 MSMP MATN4 CGB3 RLN3 SMPDL3B DNASE1L3 C8B VASN MST1 CXCL1 GRN IL1R2 AMBP FTCDNL1 NDP APOL4 TGFBR3 CLUL1 QPCT TLL2 ADAMTSL4 RNASE1 DEFB106B MMP19 PEBP4 SMPDL3A ANGPTL4 SFRP1 IL32 CCL8 DEFA5 DKKL1 FBLN7 SPON2 PGA4 LPA COL1A1 CLEC19A C1QTNF2 CCL4L2 CST8 METTL9 ADAMTS9 MATN1 DEFB4B PLA2G2A DEFA6 VEGFD PLA2G7 ITGBL1 REG3G CST3 FGFBP3 PTPRS OC90 CXCL16 AMH INSL4 FSHB PATE2 CCDC126 SERPINI2 EMILIN3 OBP2B VTN LIPH SEMG2 COL6A6 IL37 SNED1 TNFSF12 SCGB1A1 TNFRSF11B SERPINA9 SERPINA5 POMC NHLRC3 PSG8 CRISP1 ADAMTS15 COL22A1 LEFTY1 BTN1A1 EGFL8 GLTPD2 DEFB110 SERPINA3 PI16 FAS TAFA3 ANKDD1A NECTIN4 LGI4 SFTA2 NTN4 GKN2 FAM3D AHSG OLFM1 PRB3 FSTL1 EPGN PATE4 GLB1L2 CTSW NPFF PTPRZ1 IL2 DKK4 MEPE IFNA1 MMP16 MUC6 PRSS33 TAFA4 CARTPT APOC3 CELA1 LUZP2 RELN MISFA CEL GPI CCDC70 TNFSF13 ENPP1 FCN3 CPZ CSN3 ZG16B XYLT1 SPOCK2 CPA6 FAM20A ADM5 COL5A1 CST5 NTF3 DIPK2A COL16A1 EMC10 CES4A TECTA PRSS22 HLA-G PM20D1 NMS ADCYAP1 KISS1 UCN3 ADAMTS1 IGIP CSH1 ISG15 ZP4 PRR27 IFNB1 HPX HYAL1 TGFB3 MMP13 IFNA17 C6 INHBC PRSS36 CBLN2 GPX6 SFTPC SIRPD LYZL2 PLTP WNT9A PCSK6 TPSAB1 SCG5 ADAMTS13 PCDH12 MUC20 DEFB129 INHBB PRB1 FBN1 SPARCL1 SOD3 OBP2A PLA2G3 SMPD1 WNT1 C1QL2 CER1 IFNE COL8A2 EREG MXRA7 PRB2 SCGB1D1 GDF9 IGFBP2 COL26A1 SPACA5B MSMB PCDHA1 IFNG PRG3 AGER PODNL1 PCSK9 LEFTY2 CFHR2 TNXB FGF8 GHR IL40 APOA5 CFI PTK7 OMD EDIL3 GLDN DMBT1 ITIH1 TNFAIP6 PIP IGLON5 CCK RNASE10 CXCL12 APOH DEFB135 SEMA3A PNLIPRP1 OTOS CRISP3 GPLD1 HAPLN2 ANGPT4 NPS ADAMTS18 TGFB1 MATN2 CPQ SPINK7 RNPEP TAC4 CXCL5 PATE1 ESM1 ADAMTSL2 LUM ISLR DEFB106A IGLL1 CCDC80 SPARC TULP3 CCN1 NELL2 MEI1 CTRC CLPSL1 AOAH C1QC AMY1B INS AMY1A LYG1 FOLR1 NXPH3 PGC MAN2B2 HMCN1 MGP OTOL1 LIPG FAM3C LPL COL12A1 PRSS16 CA10 CNTN2 ST6GAL1 PSG2 FGF23 ELSPBP1 TNFRSF1A REG4 NCAN SEMA3E CGREF1 PSPN FBLN1 PROC TNF FMOD PROK2 ADAMTSL5 SPAG11B COL17A1 IFNL1 CSF2 WNT8A OVCH2 FOLR2 FAM177A1 TFPI PDCD1LG2 TAFA1 CCL2 TGFB2 LAMB1 CPA1 GPX7 CCDC134 RNASE7 ZPBP OPRPN NPW NXPE4 ADAMTS2 IGSF10 CD40 SERPINA6 OTOA IL36G KLK15 IL15 ERBB3 IFNA5 FGF3 ADIPOQ GALP C18orf54 IL26 TWSG1 DHRS13 ANGPTL2 APOC4 PRSS54 KERA LYZL1 C6orf15 PI15 LCN10 NPPA LGI3 RNASE13 PXDN PDGFA DEFB126 ZG16 IL17A CLEC11A APOL1 C10orf95 SERPINE1 LACRT TNFRSF6B FLT1 NUCB1 ADAMTS12 PDGFD GDF7 IL23A WNT10A DKK2 HTRA3 AFP NRP1 GZMK DSPP LAMB4 DHH GZMH C2orf66 IL38 DEFB123 OXT SPRING1 EDN3 PPIA AMELY TINAGL1 RLN2 A2ML1 EPPIN ALKAL1 IGFBPL1 PGF MMP20 DEFB104A LTBP1 CFHR3 IL11 GUCA2A PRTN3 MYDGF CHADL TFRC CYB5D2 FGB SPP1 CD40LG LAMC2 TNFSF15 KLK14 FGF16 TAFA5 APOC1 LAIR2 SCGB2A1 DCD IL21 BPIFA1 MUC1 PSG9 CCL17 PAM LGALS1 CFHR1 C1QA FST F2 SSC4D CT55 FLT4 ART4 PTX3 CHI3L1 TEX101 IFNA21 GPX3 ADM2 KLK13 CLCF1 CEMIP GASK1A PPY MAMDC2 CILP2 SERPINE3 AADACL2 CPXM2 AMBN ANGPTL8 CCDC3 SPINK4 FGF19 C1QL3 CELA2B LY96 SERPINA1 CDSN EDDM3A PCDHA10 ELN C14orf93 CLEC18C ERAP2 IL17D TNFRSF25 C16orf89 NAXE IL4I1 PTH COL8A1 TNFSF13B CA11 WFDC11 BTD OSTN XCL1 PTH2 PDGFC PLAU IL10 VWA2 CCL27 LYPD6 OIT3 SCGB2B2 LGALS3BP RSPRY1 SDC1 RBP4 VWA1 ARSI HBEGF F12 PSG4 CPA4 HTRA4 COLQ ADAMTS7 LAMA4 HSD11B1L FCGR3B CGB7 ADAMTS16 PRSS3 CD163 PRSS12 CCBE1 CST11 KLK11 PRSS37 IFNL2 ORM1 FASLG PGLYRP3 B3GAT1 A2M INSL3 CATSPERG SPINT3 MYOC PPIB ECM2 NRG2 WNT5B KRTDAP RNASE12 CREG1 ADAMTS10 C1QTNF4 ISM1 THBS2 SVBP UQCC6 PLOD3 NID1 PSG6 XCL2 CD55 LTA ARB2A ADAMTS6 TBL2 THNSL2 VSTM2L CD6 CLEC3B ITLN1 CSF3 VSTM1 CP BGLAP PCYOX1L CCL1 ITLN2 DEFB104B PCOLCE IL17RA CDCP2 PDYN FGL2 C15orf61 IGLL5 EMID1 IFNA13 SPOCK3 PYY CFC1 CTHRC1 TFF2 PGLYRP2 FN1 FGF9 IFNA10 IL19 UTS2B COL10A1 PTEN C1QTNF6 BMP6 CREG2 LOXL1 HHIPL1 MSTN GZMA DEFB107A TIMP1 SOST AMY2B SEMA3D KCP FGF20 TINAG ACE SERPING1 IGFL3 S100A8 NPPB C4BPA FETUB MEP1B AMTN SAA4 PAPLN TIMP4 CRHR2 MMP24 GSN PAMR1 GDF6 C4B THSD7A DEFB119 FAM24A IGFALS APELA CRTAP LY6G5B SLURP1 DEFB130B FCMR IGF1 DEFB124 CXCL10 GLIPR1L1 BPIFB1 TUFT1 GH2 SELENOP TTR CGB1 CFHR4 IFNA4 TSPEAR REG3A TMEFF2 IGFL1 EGFLAM ARSF FGF17 GLB1L S100A9 IL33R BMP8A SPACA5 CSH2 BRINP3 NAMPT ANGPT1 GNRH1 SFRP2 CFC1B OLFM3 IBSP ERVMER34-1 CST6 MMP26 C9 COL11A2 HGF FGF1 NTN3 CXCL9 COLEC11 WNT11 NOTCH2NLA MUC13 WNT10B AMELX VGF IL15RA CCL16 GDF15 VWA5B1 S100A7 FGF22 CRELD2 ENTPD6 DCN PRLH STC1 C22orf15 CKLF FREY1 VEGFC APOO MASP2 LCN6 IFNA8 KLK1 PINLYP BRINP2 MET APOE PAPPA LY6K SERPINI1 KL CLEC18A WNT8B WNT5A SMIM31 FCRL5 PRSS57 VCAN MMP12 IL4 F10 LYG2 SERPINA4 MMP21 DEFB107B CCL26 ASPN NPVF LDLRAD2 THBS4 WNT6 SFTPB PRSS48 ADCK1 NPY SST SPINK9 IL1A DEFB131B SLURP2 DEFB136 WFDC6 CSF1 C17orf67 IFNA7 AOC3 TNFRSF18 FCER2 VWA3A BTC LAMA5 SLPI WNT2B PLAT MMRN1 VASH1 HCRT ADGRF1 CCL20 MMP8 VWC2L OLFM2 RBP3 NICOL1 ZPBP2 PRB4 CSN2 JCHAIN ALB WFDC9 IZUMO4 IL7 CCL13 ART5 VEGFB BPI COL9A3 GDF2 CXCL14 KLK7 ENPP3 SERPINE2 ARSJ ENHO XYLT2 LAMA3 ACP7 IFNAR2 ADGRE3 CPA3 SFRP4 DIPK2B NXPH2 SMOC2 PF4V1 FGF5 OLFML3 HSPG2 OPTC DEFB130A ADAMDEC1 TNFRSF1B PON2 OVCH1 ELANE KLK5 ADAMTS17 BMP15 APOC2 NMB COL4A3 DEFB105B PSORS1C2 APLN CPB2 THEM6 THSD4 RETN EGFL7 IFNA2 RNASE11 CTRB2 HHIPL2 MMP1 COL6A2 HABP2 BMP7 ACAN ADGRE5 INS-IGF2 CTRB1 AZGP1 GREM1 C1QTNF9B HMCN2 C2 SHE HMSD CLU FREM1 PLA2G2D CFP IMPG1 TOR2A COL19A1 CXCL11 WFDC10B LAMB3 FSTL5 CCN3 OSM MMP2 WFDC13 IL17F COL5A2 PLA2G12B EDN1 LIPI ADAMTS4 C1QTNF3 MATN3 ABI3BP GRP VASH2 IL4R LILRA5 VWA7 SPATA20 ODAPH CRHBP TFF3 C6orf58 PON1 SCG2 NELL1 SCUBE2 ADAMTS5 FBN2 CETP LEAP2 CALCA TCN1 SERPINC1 REN BLTP2 PSG11 TAC1 KLK3 LRG1 GC CRTAC1 MIF PDGFB TFPI2 TFF1 BMP4 IL9 CEACAM16 SFTPA2 BTBD17 CELA3A MUC5AC MFAP2 BCAN INSL6 FGF6 VWCE QSOX1 ACP3 CXCL6 LY6G5C MBL2 EPPIN-WFDC6 SCGB3A1 HTN3 NTN5 VIP MANF IL3 ADAMTSL1 TNC LOXL2 UCN2 IAPP PMCH CST7 CELA3B CHAD TLL1 BMP3 FCGR3A EMILIN1 HTRA1 UTS2 SLAMF1 GDF5 SBSPON WNT3A LGI1 IL24 CNMD GHRH C6orf120 CLEC3A KIAA0319 OLFML1 COL4A2 LAG3 IHH ADAM12 KLK12 BMP10 THPO C5 IL12B CCDC112 COL4A5 MMRN2 CHI3L2 COL21A1 PLA2G12A IL31 PGA5 MMP9 GFOD2 MMP7 CXCL17 PRSS51 DEFB113 BMPER IL6ST LAMA1 HPSE PLA2G10 ADAM9 IL18 ANGPTL1 SPINK2 CST9L COL11A1 CCL23
Column: 41598_2021_3393_MOESM4_ESM.xlsx-HPA_secretome-Ensembl_ID
Caption: and may thus potentially represent prominent myokine-related muscle regulatory pathways (Fig. 6, Supplementary File **3**)  Supplementary Information 4

Genes (1680): COL4A3 SPP1 WNT2 ADGRG1 BMP2 PRSS48 C17orf67 OLFML3 DEFB104A XYLT1 DNASE1L2 B3GAT1 FGF16 OTOA DEFB105A OSM MFAP4 SPP2 ADAMTS15 DEFB130A COL26A1 HTRA1 RSPO3 PRLH COL4A5 INSL4 C1QTNF8 LCN2 BPIFB1 WNT9A ANGPTL2 CA6 GHR ASPN EPYC WNT9B IL19 SERPINA5 SERPINF2 FGF23 FBLN1 PSG5 GIP LGI2 CD55 LYG1 SLAMF1 SCUBE3 FGF19 GFOD1 CCL14 TNFRSF1B OLFML2B IFNK IL31 IGFALS PDYN MMP25 LALBA ECM2 CA11 IFNW1 CCL24 BPIFA3 GLB1L ITIH3 PKDCC INSL5 PGLYRP4 LGI3 PENK ELSPBP1 IL36B IL15RA BRINP2 CST11 VSTM1 LAMB3 DKK1 INS GZMK MUCL1 ITLN1 TFPI2 FCRL5 KNG1 SEMG2 LGALS9 MMRN1 DMKN NRN1L TNFSF15 ADAMTS5 MSMB PNLIPRP1 LGI1 NPW IGFBP6 FSHB TFF3 SOST SERPINA6 PRSS54 SERPIND1 FCGR3A CFB NPY PCDH12 IFNA17 DNASE1 CHRDL1 GATD1 PF4 OLFM1 BCHE RLN2 PLA2G10 C2orf66 EPPIN CD40 CEMIP WDR25 PATE4 NTN4 FGF5 ADAMTSL3 NAMPT QSOX1 VWC2 PLTP C1QC IGLL5 NODAL CLEC19A PTK7 MIF MGAT4A CST4 CELA3B CBLN2 ANXA2 FGF1 PGA4 DRAXIN ADAMTS18 WNT1 S100A13 IFNA7 SFRP4 SMOC2 EPO PATE2 APOA4 OSTN NID2 IFNA8 MFGE8 HBEGF KIAA0319 DEFB105B MBL2 APOB TIMP3 LAMA5 EDIL3 WIF1 CCDC3 WNT10A SCG5 ANGPTL6 IL17F C1QTNF6 RNASE7 ART4 CCL11 WNT7A MEI1 ADAM9 KRTDAP SERPINE2 BPI PRSS37 SFTPD SAA4 SCGB2A1 WFDC5 VEGFA TNFRSF25 LY96 VMO1 LIF ADAMTSL5 C6orf120 TAC4 ADA2 OTOR MMP26 C1QTNF2 NBL1 DEFB131A FGG SERPINI1 IL1R2 LAG3 ELANE CXCL8 FGFBP3 NXPH3 SPINK1 CEL MUC7 COL6A2 LBP CCL16 CFHR1 IL9 TRH RELN ADAMTS12 PRSS57 COL16A1 DMBT1 FREM3 OC90 C1QL3 PLA2G12A EFEMP1 ZP2 IGFBPL1 CPB2 TLL2 AMY2B COL11A2 PRSS27 SRPX CPN1 KLK1 JAM3 HAPLN4 KISS1 MMP16 TGFBI LAD1 OOSP2 SPINK4 F10 FAM131A AIMP1 PRSS2 BTN1A1 AMY1B PLOD3 ABI3BP PGA3 PDGFRL MEPE IGLL1 LHB CP OLFM2 C18orf54 IL38 GLIPR1L1 TNR COL18A1 GZMB CNBD1 NPTX2 IL18 LY6G5B PLA2G2C PLA2G7 PTEN CALCA IL17A EDN2 SIRPD SPAG11B CCN2 ADAMTS7 IFNA13 RNASE6 ANKDD1A TNFSF11 ADAMTS4 CHAD RPTN CCL3L1 FAM20C FGFR2 EYS COL20A1 SCRG1 MMP28 CUTA PTGDS LY6G5C FSTL5 AMBP ITLN2 LIPC LAMA3 CHIT1 CD163 WNT7B LIPK DHRS13 VSTM2L RSPO4 MMP3 MUC5AC RNASE13 HABP2 MMP7 TNXB BPIFA1 NID1 CCL25 PSAPL1 HTRA3 COL24A1 SCGB2A2 PRB1 FREY1 HMCN1 C8B HTN1 ANGPT2 RNASE9 IMPG1 PDGFC AOC1 RNASE3 MXRA5 PRSS23 AGGF1 LCN8 KLKB1 EFNA1 CST9 INHA PLAU MYOC ARB2A CLPS GZMH VCAN PAPPA C6orf58 GPHA2 CST6 TSLP MET CRTAP APOO PCSK1 EMILIN3 NECTIN1 AHSG COLQ ANGPTL3 MLN DEFB103B ANOS1 OVCH1 IL10 IFNA16 AMELY CLEC18C DEFB107A GLTPD2 LAMA1 SPINK8 C6orf15 LGALS3BP TMEFF2 FAM3D NXPE3 CD14 CHRDL2 COMP PRSS38 IL2 GDF6 PCDHA10 DEFB108B CLEC11A HHLA1 KLK9 PGA5 IFNAR2 KLK10 COL5A1 SPINT3 NPPC OTOL1 CRHBP CCER2 DAND5 IL4I1 DEFB103A ERAP1 SCGB1C1 APOM WNT10B FAM3C PTX4 TEX264 CST2 PLGLB1 FLT4 SMR3B GDF3 OLFML2A SERPINA1 SELENOP CSN3 CTSD THSD7A TFF2 IL1RN GC TUFT1 CGB3 AOC3 COPA PCSK1N GZMM CCL1 VIT PRSS36 TEX101 COL5A2 THSD4 FCN3 F2 MATN3 PRTN3 IL36A SVBP PRAP1 SPINK6 IFNA5 UMOD PNLIPRP3 PSORS1C2 TNFSF13 C1QA AMY2A COL6A1 HGFAC CCL28 C22orf15 MFAP2 TSPEAR CPXM1 TXNDC16 FLT1 AMY1A LTBP4 IL36G LRP8 GDF5 XYLT2 GPI MUC5B CD5L ANGPT4 NHLRC3 VWA1 BMP8B HSPG2 MASP2 LILRA2 KLK7 TECTA BRINP3 CLEC3B LIPG ECRG4 MMP12 CRISPLD2 CGB1 MUC20 KLK12 FGF2 CPN2 LYZL1 PSG7 COL5A3 SERPING1 TGFB3 KLK3 COL3A1 GUCA2B CKLF COL21A1 IFNA6 SEMA3B SERPINA7 AZGP1 NXPH1 BDNF ADAM12 AGER IFNA4 CLEC18A DPT EDN3 GDF9 LOXL4 C5 GDF11 HYAL3 HRG VWC2L CCK CGREF1 SBSN FGFBP1 GDNF CCN1 C4B EMILIN1 CPA4 THEM6 FN1 GKN1 CRP CLEC3A LIPH CST8 S1PR3 CDNF DHH AGRN APOC2 CFI FOLR1 ITGBL1 P4HB SOSTDC1 COLEC11 ERVMER34-1 TIMP4 METTL9 BMP15 PSG6 COL9A2 FGF21 DEFB110 CSF2RA SERPINF1 SPOCK3 IFNA14 C1orf54 ISG15 OPTC IGF2 TAFA3 NUCB2 RBP4 CFHR5 RNASE10 VSTM4 EGFL8 ZG16B BMP6 CCL13 AEBP1 ENDOD1 SERPINE1 C8G GDF7 CILP ITIH5 LILRA5 ADAMTS14 CSN1S1 LCN1 COL6A6 CFC1B IFNE MMP19 MMP21 SFN FAM177A1 LOXL1 DEFB116 PCOLCE2 PSG2 PLA2G12B IL1A IL26 ADAMTS9 GREM2 PODNL1 COL9A1 CRISP2 ANG C2orf69 GAST GREM1 TAC3 C14orf93 QRFP RNASET2 THNSL2 FTCDNL1 ISM1 NPPB CD6 C1QTNF9 GNLY LOXL2 ADGRE5 GLDN DEFB126 GLB1L2 CCL17 OLFML1 SCGB1C2 DHRSX LOX CTSW SPACA3 DEFB136 FGF7 CXCL17 PLA2G2E LYZL6 TNFRSF11B GDF15 CCN6 BGN PGLYRP2 RAET1G TNFRSF18 RSPO1 IL16 SCGB3A1 EMID1 SST PRR4 CCN4 SERPINA10 TNN FUCA2 NCAN IFNL3 KLK13 SDC1 LIPI DEFB134 CSH2 CHRD AGRP MMP24 ST6GAL1 S100A7 CXCL13 KAZALD1 IBSP CXCL11 GPHB5 CXCL6 NTN1 LTF SLIT1 ADM LYZL2 FGA ACE2 ADAMTS3 EFEMP2 TWSG1 AFM LAMA4 THBS2 PLA2G5 NAPSA SNED1 UCN3 CFH IGIP IL4 PGLYRP1 CGB5 RNASE8 ERFE NUCB1 NT5DC3 OTOG CRIPTO NENF ADAMTS19 FCN2 OMD GH1 FSTL1 NPVF IL24 TNFSF12 NAXE CCL22 RGMA PDGFA FMOD CPQ SCPEP1 ZPBP2 CTRB2 LCN9 RSPO2 C7 GSN CPAMD8 TAC1 CES4A OPRPN LAMC3 COL4A6 DEFB123 IL32 AFP ZP1 CCL20 FAP FAM3A UQCC6 CCL4 SPOCK2 PON3 KL CBLN4 CST1 ANGPTL1 WFDC6 SLITRK1 BPIFC CST3 WNT3 ACP7 SFTPC EGFL7 MAMDC2 LCAT BMP1 TNF HHIP EDDM3A KERA RS1 REG4 SCUBE2 SERPINA3 OLFM3 VGF GHRL TCN1 MMP17 AZU1 TBL2 IL11 IL5 FAS EDN1 EREG LUM DEFB130B PRSS8 COL27A1 FGF9 S100A8 FBN2 SPINT4 CXCL16 HMCN2 C1QTNF12 SEMA3A CLPSL2 INHBA PI15 COL4A4 INSL3 LYPD6 PCYOX1L TNFAIP6 SMIM43 FASLG CFHR2 RNASE12 CCDC70 C16orf89 GRP ITIH2 BCAN LIPF ADAMTSL2 FAM3B SERPINA12 EGFL6 METTL24 PRADC1 C3 LYZ SPOCK1 IL21 ABHD15 CNDP1 SHBG PROK1 HPX FNDC1 EPCIP CCDC126 LOXL3 NOTUM FREM1 ATRN SERPINA4 GHRH COL28A1 ADAMTS17 MSMP HPSE2 FGF10 SFRP2 DSPP FGFBP2 NICOL1 PNOC CBLN1 CCL23 MMRN2 C1QTNF1 LPO CELA2A IL12B C9 BTC IL6 MXRA7 SMR3A CORT LCN6 MSTN ECM1 UCN2 STATH ALKAL1 EMILIN2 LEAP2 F9 NPPA PTH2 NDP HYAL1 FETUB C1orf56 C8A F5 COL8A2 KLK8 FNDC7 CLCA1 CRHR2 PCSK6 SCGB1A1 GKN2 ELN PPIB APOF TOR2A DEFB113 HAPLN2 ODAPH SCGB1D4 PDCD1LG2 C1R ULBP2 APOL1 POSTN SEMA3G SFTPB COL17A1 CXCL10 NXPE4 REG1B WNT5B CCL21 MYDGF DEFB4A MMP13 APOC3 IGFBP2 APOE PAPLN PROS1 EGFLAM TULP3 IGF1 COL9A3 FBLN5 LAMC1 BMP3 IL20 FGF22 COL4A2 DEFB125 HAPLN3 CCL26 NTS GPX6 CPZ CXCL5 ENPP3 SERPINA11 OXT ADGRE3 COL1A1 VEGFB EMC10 CGA MMP8 REG3G FAM180A DKK4 LAMC2 OVCH2 CSN2 SOD3 PSG8 TSHB IFNG C1QL4 BMPER GFOD2 CXCL14 LGALS1 LAMB1 LACRT PRSS51 PLA2R1 C4A INS-IGF2 CGB2 LPA PRSS1 PVR IL13 CSF1 CCL5 C1QTNF3 IL40 SCG3 FCER2 ABO HAPLN1 CRH ENAM FBN1 RNASE4 PRG4 NRG1 SPINK14 PROC CPA6 COL1A2 COL8A1 REG1A TIMP2 IGFBP7 DHRS4L2 TPSB2 PATE3 PLGLB2 MMP1 FAM20A NPB IGFBP4 ZG16 STC1 HMSD PON2 IL4R CCDC80 DEFB118 CCL7 ANGPTL5 PRH2 SEMA3D MIA HGF RETN FOLR3 COL10A1 TINAG APLN IL22RA2 FOLR2 WFDC11 RNPEP SPINK2 CHI3L1 KLK15 LY6K FSTL3 CRTAC1 C1QB SFTPA2 PPIA BMP10 ANGPTL8 OAF PI16 IGLON5 MUC4 TFPI PRG3 TGFBR3 LCN12 SPINK5 CLEC18B SLPI TNFRSF6B CHI3L2 VASN HP GCG SORL1 GRN AGT THBS3 CYTL1 SLURP2 SCGB2B2 KLK5 BSPH1 RETNLB NRG4 GDF2 CFD CCL15 METRN BTD WFIKKN2 WFDC2 TIMP1 PLA1A KLK2 PRELP LAMB4 C5orf46 COL7A1 CRLF1 LECT2 C1QTNF7 DKKL1 CLU SMPDL3B EPGN GUCA2A ACP3 TAFA5 CSF2 WFDC10A GALP IL1R1 CPA3 FCMR IFNB1 CCDC112 WFDC10B LTBP2 ADCK1 CFHR3 GH2 A1BG C10orf95 AADACL2 MEGF6 WNT16 NXPH2 ERAP2 CRELD2 ENDOU WNT8B HPR S100A12 BTBD17 SMIM31 LEPR AMTN IL37 GPX5 TNFSF10 COL15A1 AMBN ENHO DEFB106A DEFB115 CPA2 ADAMTSL1 COL2A1 SCGB1D1 GAL SPRING1 AMH RARRES2 PLAC9 PLAC1 PPBP GPR15LG ACR PRR27 IL7 DEFA6 NPTX1 LGI4 WFDC8 IGFBP3 VEGFC PEBP4 LDLRAD2 CT55 CAMP THBS1 DEFA5 SMPDL3A CELA3A PSG11 SMPD1 CCN5 FRZB LAIR2 PROZ FGF17 NRTN CCDC134 CXCL9 FST TULP2 CRISP3 ADAM28 TNFSF14 IGFL1 NOG SFTA2 LAMB2 APOA1 MZB1 AVP SPACA5 HCRT SERPINA9 DEFB106B CLCF1 PI3 C1QTNF9B ADAMTSL4 CCL18 MUC1 LYZL4 CST9L SLIT2 DEFB124 TEK TF ZP4 PDGFD A2M TPSAB1 SECTM1 FCGR3B APOH F12 MFAP5 PCSK2 DEFB127 CXCL12 IL33R PM20D1 ADGRB1 EBI3 SCG2 DEFB107B SERPINI2 MMP9 WNT2B CETP NPNT RSPRY1 NDNF MDK PRSS3 THBS4 PF4V1 HTRA4 KLK4 KLK11 ISLR SAA2 PXDN PON1 MEP1B SPMIP8 ZPBP PATE1 MASP1 WFDC3 IL17D CSTL1 GZMA INHBC ADAMTS8 SFRP5 TNFSF13B CDSN ADGRF1 OBP2A PDGFB VWA2 ANGPTL4 CNTN2 SEMA3E COCH SFRP1 APOL4 CTRC NRG2 PODN PIBF1 IL25 SPATA20 SCT PGC BGLAP ADAMTS10 GNRH2 DEFB128 COL6A3 METRNL MMP20 POMC IL22 C4BPB PRB2 FGF8 TTR PTN IL18BP IFNL2 PRSS35 FGF18 MTCL2 PLAT SCGB1D2 PRSS16 SFTPA1 A2ML1 TTC9B C9orf72 DIPK2B MISFA ANGPTL7 PLG COL22A1 HHIPL2 SSC5D ORM1 SEMG1 TGFA APOA5 DEFB131B VTN NMB DEFB114 GDF10 CARTPT RNASE2 IL36RN LIPN ZP3 FGL1 GNRH1 CLPSL1 TNFRSF1A PAEP SCUBE1 S100A9 UCN SHE PCSK5 NPS CCL3 TLL1 SERPINC1 ADCYAP1 RNLS MAN2B2 LUZP2 PRB3 DEFA4 SERPINE3 DEFB121 LIPM C1QTNF5 PTHLH IL23A SPINK13 MGP NMU VWCE ORM2 LTA APOC4 PAMR1 PZP PILRA ASIP GDF1 RLN3 SPINT1 ACE IFNA10 HSD11B1L OBP2B WFDC13 ALB PRB4 IHH REN TENT5B HHIPL1 DEFB1 SEMA3C XCL2 NELL2 IL15 NPFF CTHRC1 CD44 COL6A5 LEFTY2 TINAGL1 CPB1 PGF PTH BMP8A DEFB112 TAFA1 CST5 TAFA4 SPINK7 APCS ACAN IFNA21 CXCL1 NXPH4 DCD CEACAM16 CALCB F13A1 COL19A1 IFNA2 JCHAIN ENPP1 HLA-G EFNA4 AMELX ARTN XCL1 LCN10 CREG2 IGFL4 WFDC9 PAM PYY WNT3A GLT1D1 CX3CL1 FGF3 CTRL LRG1 PPY IAPP NTF3 WNT5A INHBB ERBB3 FDCSP FSTL4 INHBE ITIH1 HAMP IL3 CER1 CHADL MMP11 MATN4 UTS2 LPL QPCT INSL6 SRPX2 CNMD C1S CRISP1 MUC6 SPARCL1 MATN2 ADAMTS6 OGN F7 GAS6 PSG4 C1RL ADAMTS20 CST7 EGFR SLIT3 CCBE1 PSG9 F11 PSPN LRCOL1 CSHL1 C1QL1 CSF3 SPINK9 CTRB1 CDCP2 OTOS PRSS53 SCGB3A2 NTF4 R3HDML NRP1 ANGPT1 DHRS7C ADAMTS13 TFRC CXCL3 CCL27 KLK6 NGF RNASE11 IL12A IL1B BPIFA2 TGFB1 RNASE1 DCN NTN3 CILP2 C1QTNF4 CCL4L2 TNC LRCH3 PAPPA2 IGSF10 CCL19 IL6ST VSTM2A CREG1 NMS COL11A1 MMP10 PLA2G2A NPC2 CPA1 ALKAL2 VWA7 ITIH6 FGL2 PLA2G1B PTPRS IL27 LYPD8 MANF DEFB132 C4BPA CFP DEFB4B DEFB119 F8 ESM1 PTPRZ1 SPARC KCP FAM24A COL4A1 CYB5D2 HTN3 THPO APOA2 IFNA1 CGB7 SMOC1 CA10 DEFB129 EDDM3B ADM2 COLEC10 SBSPON FGF4 MATN1 FBN3 MST1 C6 SPACA7 FBLN2 SAA1 SPON2 IL33 ANXA1 NECTIN4 BMP7 GASK1A ADIPOQ WFDC12 CFHR4 CD40LG SSC4D BLTP2 IGFBP1 AOAH C1QL2 TGFB2 DEFB104B CCL2 APOC1 FGF20 WNT8A LAMA2 NRG3 C15orf61 GPX7 IL1RAP TREML4 DKK3 CPA5 VWA3A ENTPD6 LYG2 PRSS33 PCDHA1 REG3A MMP2 COL14A1 CSH1 SDC4 FCN1 FBLN7 CCL8 AKR1B10 PGLYRP3 VWA5B1 STC2 NELL1 IGFL3 SPAG11A MUC16 ISM2 CLUL1 GPX3 PNLIP NRP2 MISO1 CFC1 LTBP3 COL12A1 OLFM4 CBLN3 APOD AMY1C LY86 BMP5 WFIKKN1 EPPIN-WFDC6 ADAMTS2 PROK2 ART5 ENTPD5 IL17B CXCL2 CELA1 DNASE1L3 IL34 MUC13 PSG3 DKK2 CRISPLD1 C2 SPACA5B PIP WNT11 RBP3 ITIH4 DEFB135 VIP LTBP1 ARSI ARSK F3 PRSS12 ADM5 WFDC1 IL17C LEP SEMA3F PINLYP ADAMTS1 CES5A IZUMO4 NTN5 UCMA ARSF SPX TFF1 BMP4 CTSB CATSPERG VEGFD TECTB FGB ADAMDEC1 PCSK9 ARSJ PTX3 PSG1 PRSS22 IGFBP5 ASTL HPSE PLA2G2D PMCH PLA2G3 VASH1 ADAMTS16 KLK14 PRSS58 CELA2B VWDE WNT4 CHSY1 LCN15 LRRC17 DPP4 BPIFB4 LEFTY1 CPXM2 F13B FGF6 RTBDN DIPK2A LGALS3 SPON1 CTF1 VASH2 IFNL1 TCN2 GPLD1 OIT3 DMP1 CMA1 IGFL2 UTS2B PRL APELA VWF RLN1 TSKU IL17RA CGB8 SLURP1 PCOLCE TG WNT6
Column: 41598_2021_3393_MOESM4_ESM.xlsx-HPA_secretome-Symbol
Caption: and may thus potentially represent prominent myokine-related muscle regulatory pathways (Fig. 6, Supplementary File **3**)  Supplementary Information 4

Genes (861): MYBPC2 DUSP3 SLC25A12 OR5H2 PRKAG3 BTBD1 NNT LGR5 PINK1 SCN1B NPHP1 NDUFS2 NIPSNAP3B NAA50 BEST3 KIF1B PLEC UCP3 XIRP1 FGF8 GRSF1 RRAD SLC25A30 USP38 PRSS56 IDH2 OR2S2 JPH1 GDF1 PDLIM7 ATP2A2 RTN2 FXR2 FEM1A CNTFR OR9Q1 ACACB KCNS3 MRPL41 SGCA CHRNB1 TBC1D3K ABCA5 UPK3A CHCHD3 LMO1 UBAC1 RPUSD4 FBXO40 CA14 KIAA0408 SH2B2 TAL2 LSMEM2 TNNI1 CHAF1B PHKG1 MYOD1 MYOZ2 HOXC10 SLC29A2 MSI1 FHL3 SLC35E4 CIROZ CAST IDI2 NDUFB3 TRPV3 CS PLIN4 NDUFB10 FHOD1 MSTN FHIP1A CACNB1 FGF6 MYMK EPDR1 MYPOP ATP1B4 GPR85 MAB21L1 ART5 LRRC20 BTBD6 LGI4 RGS9BP CFAP46 KLHDC3 IL6R ECPAS ERFE MB ANKRD2 PCBP4 HOXC9 TMOD1 PDK2 HCFC1R1 KLHL31 GBX1 MRPS24 FLNC CAP2 OSBPL6 MYL2 TMEM52 ADCY2 SLCO5A1 POPDC3 SNTA1 SLC25A48 GADL1 NRDC SHISA4 NECAB3 ATP5ME NRAP GAMT NEDD4 RPP25L MAFA CASQ2 MAST2 PLAAT1 DUSP26 TRAK1 HSPB6 UACA ADSL MT1A PDLIM3 MUSTN1 STH RASA4B UQCRQ DNAJB5 MYO18B DTNA SLC19A2 SLC16A10 TMEM108 PLEKHF1 DCAF6 MYOZ1 UQCRB STIMATE-MUSTN1 FAM184B CLTCL1 AIMP2 BCL6 PDE4DIP EGLN1 AKAP6 PAM16 GPD1L WBP4 KY UQCC6 CCDC28B USO1 MYL1 SLC35G3 NFIX PALMD ASB10 ASB18 USP13 MEF2D DCUN1D2 MYH3 RABL6 CALML6 ADCY9 UQCR10 ENTREP1 OR5K2 SEMA6C TM6SF1 LRRC38 MRPL15 AGL IL17D FHL1 NDUFV1 UBE2D1 CTDNEP1 FBP2 ATP2A1 S100A1 NDUFV3 GOT1 KCNJ12 LIN7B MAMSTR SMTNL1 PLA2G4C TPM2 CEBPB KLHL38 MYOZ3 TMEM182 NXPE3 TPI1 FYTTD1 PPIAL4G NFE2L1 LRRC39 MYL3 NEURL1 MAP3K7CL PACS2 ARPP21 CDK16 LMCD1 TMOD4 ZNF106 CCDC195 MFN2 ABRA GPT2 EPM2A MAPK12 LPIN1 TPM1 UBE2D4 MYORG PIP4K2B RCSD1 HOXC11 KPNA3 CACNG6 YIPF7 MLF1 PFKFB1 HDAC4 TP63 DHRS7C AMPD3 HHATL SCX MIB2 ZNF750 MYADML2 MSS51 BHLHE41 ATP5F1D MKNK2 ST3GAL3 RAPGEF1 KLHL33 ACHE NANOS1 OR13C9 DPRX PDGFA OSBPL1A PANK4 METTL21C CAMK2A NDUFB4 CA3 SYNPO2 CAMK2B SRPK3 UCN MRPS18A PRKAA2 ASB4 MYOM2 DHRS7 PACSIN3 SCN4A PPP1R14C TNNT3 GMPR BAG3 MYO18A CACNA2D3 CECR2 OSBPL11 CFAP61 POLR2J3 GHR KLHL34 SELENOW RBFOX1 ITGB1BP2 LOC128125814 STK25 SLN TMEM70 EIF1AY SPEG MYL11 NOS1 CMBL PPP1R1A MRPL33 FRMD3 ACO2 PRKCQ KPNA4 OGFOD1 HEXIM2 CIPC DGCR6 ACTA1 CMYA5 MID1IP1 AMOTL1 MLIP CKM PABPC4 GDNF TNNC2 PTGES3L PLCD4 TWF2 SLC25A4 PPP2R3A ASB12 PPARGC1A SHISA2 LRRC14B NDUFB1 SDHA LMOD2 MYL6B CIMIP2B HYAL4 PTGES2 ALKBH5 RBM38 LRRC2 PRADC1 DBNDD2 ZNF853 TPM3 NDUFS3 MAP3K20 CUTC SAMD4A SSH2 DPF3 ECI1 KCNT1 MYL12A TRIM63 COX5A NLRP2B NDUFS1 USP2 ASB8 ACTN3 PKM RASGRP3 TRIP10 CFL2 ZFAND5 ATP2B2 PYGM CHCHD10 TBC1D17 CLCN4 XIRP2 MYH7B LRTM1 DYRK1B PGP LSMEM1 PITX3 CAMK2G NODAL TUBA4A RYR3 DIAPH1 CKMT2 REX1BD MYH1 HSPB2 KCNJ11 FOXO1 FSD2 PAIP2B DNASE1L1 MN1 MAP6D1 PPM1J COXFA4 KLHL30 MAP4 DES FBXO32 AAMDC PERM1 EIF1 SRL STBD1 EMC10 TCEA3 RILP ZBTB18 PFKFB3 CCDC43 SYPL2 DOK7 STYXL2 CYCS USP24 ENDOG RNF157 NDUFA1 FNDC5 TXLNB OR13J1 UQCR11 CACNA2D1 ITIH6 NT5C1A PLIN5 WNK2 RTP2 VHLL HOMER1 TACC2 PHYH PTX3 COX7A1 ARX CEP85 PDLIM5 PPP1R27 IP6K3 SLC7A6 GLRX EFR3B CIMAP1D MYBPH RPP14 FGF13 ART3 YWHAG COX6A2 PGM1 MIOS SMYD1 KRTAP5-4 COQ8A GBE1 TOMM7 CPT1B MYOT PSMD2 ZYG11B CSDE1 PARVB ZNF784 KIF1C NMRK2 PROB1 TEAD4 PIN4 HS3ST5 TNNI2 COX8A GALR3 LSM10 TCF15 TRIM54 ACYP2 SUCLA2 ACTN2 HADHB PPDPFL CDC37L1 AKAP1 PRKAB2 COX7C CARM1 NDUFB9 TARS3 SYNPO RETREG1 ALPK2 HINT3 ABCF1 CAND2 PDE4D SBK1 SMCO1 PSMC1 VGLL2 CHRNG SNAI3 MYH7 C15orf61 PGAM2 TCAP AGPAT3 OPTN C4orf54 MUSK PPP1R3C PPTC7 EGF CDNF YBX3 FXR1 SMPX CDH4 JPH2 CHAC1 ATP1A2 SLC25A34 SIX4 PSMC3 AK1 GPT GAPDH SLC16A3 AGBL1 MYLK2 GYG1 ASB5 FABP3 NPLOC4 ZNF593 SEMA4D NOL3 ALDOA RGMA DDI2 PKIA RYR1 LIMCH1 EIF3J POPDC1 HSPA2 TRIM72 PLCD3 DOK5 NIPSNAP2 XPO4 TMEM38B MYH4 ANK2 DGLUCY PTP4A1 LBX1 USP6 SIX2 PDHA1 IGFN1 THBS4 NEB ALPK3 CRAT P2RY2 VDAC3 P2RX5 NDUFA9 PRKN STAC3 PCBD2 SLC36A2 FAM78A BZW2 UNC45B SYNC ASB11 NDUFS8 SMARCD3 BTNL2 MYLK4 TNFRSF13B CACNA1S SIRT2 RAD23A C19orf47 EGFLAM HJV SNRNP25 GOT2 CACNG1 KRTAP19-3 MYOM3 SVIL STRIP2 ASB14 SGCG EYA4 UBE2QL1 SPTB ACOT6 DMPK SLC25A11 NDUFS7 WDR62 KBTBD12 SIM2 MAP2K6 PLPP7 LRRC30 KCNQ5 SIX1 COQ9 ASB15 LRRC3B APOL5 VDAC1 TRO PDK4 MAPRE3 PPM1N ANK1 PADI2 FYCO1 IPO13 MYPN GPR157 FXYD1 RASA4 AMPD1 PTP4A3 CASTOR2 GRIP2 CHRNA1 ACSS2 MYH13 SYNPO2L RBM24 RORC GTF3C6 DBNDD1 PTPN3 RXRG MAPKAPK3 NDUFB11 KIAA1217 GTF2IRD1 MACROD1 SLC7A2 EMC6 NKAIN1 MAP7D1 SLC22A3 ACADS COX6C COX5B TRIM55 ANKRD1 USP28 SLC8A3 PGBD4 PPP3CB ENO3 SMTNL2 OBSCN ZNF865 MYH8 PHKA1 ARID5B CHMP1B SEC14L5 NT5M SCHIP1 BIN1 HOXC8 MEF2C PSME4 ANKRD23 OGDH CAV3 ASB16 MTLN UBE2G1 B3GALT1 HOXA7 UQCRHL NDRG2 RNF123 DEXI RAPSN YBX1 FKBP3 OTUD1 OR2K2 CYB5R1 RRAGD NEXN ECHDC3 KBTBD13 TTN FASTK FAM47E-STBD1 KCNA7 ADPRHL1 RAB12 NFIC CDH15 DDIT4L PEBP4 CLIP1 MDH2 ITGA7 WBP1L FAM220A UBR3 MYBPC1 FKBP5 LDHD DUSP29 TMEM233 RASL10B PCDHB1 TNNT1 TUBA8 UQCRFS1 ATP5PB ANKRD9 NDUFA7 ACADM NTMT2 PRR33 GADD45A ZNF703 PPIAL4E CARNS1 BLCAP SH3BGR MYH14 EXTL1 P2RX6 CLIC5 TRDN PDHX SYNM DCUN1D3 MYF5 PPFIA4 DAPK2 TOM1 CASQ1 EN1 LRRC37A KPNA1 BCCIP OPN4 DDN DNAJA4 GPD1 MAPT TMEM38A ART1 FZD9 SCN4B TMPRSS5 ARRDC2 SLC22A5 CRYAB CHRNA10 NDUFAF5 PGPEP1L NDUFS6 FITM1 KLLN DEPTOR UTP11 RPL3L MYL10 COMP MYOG TMEM201 HRC ESRRA C10orf71 NDUFAB1 SLC2A4 RHOBTB1 PITX2 MYOM1 ANO5 CTAG2 LINGO4 DENND2C TBX1 DVL1 TNNC1 JSRP1 NDUFB7 LMOD3 MYLK3 SYNE2 APOBEC2 KLHL40 PFKM LDB3 CD99L2 TRIM7 PAX7 ASB2 MIURF HSPB8 MRLN CTNNA3 DYSF ANGPTL7 MYF6 MT1X EHBP1L1 TBPL2 CAPN3 PTGES3L-AARSD1 IGDCC4 PHTF2 UQCRC1 ANKS1B SCN2B PPP2R3B MINAR2 MARCOL KLHL41 CHRND CYC1 CLCN1 STRIT1 ADSS1 RILPL1 NDUFA12 MYH2 ABLIM2 CAVIN4 TBX15 RBM20 COX10 GYS1 HSPB3 CSRP3 CPEB4 UBE2B TMEM143 SPAG7 UQCC1 PDE7A COQ10A RCC1L ZBTB47 NATD1 COBL C1QTNF9 SPDYE6 TBC1D8 PCNT NDUFC1 PPP1R3A CCDC85B HSPB7 CORO6 EEF1A2
Column: 41598_2021_3393_MOESM4_ESM.xlsx-HPA_skeletal_muscle-specific-Ensembl_ID
Caption: and may thus potentially represent prominent myokine-related muscle regulatory pathways (Fig. 6, Supplementary File **3**)  Supplementary Information 4

Paper: PMC8671437 (part 5 of 6)
